Paper: PMC10252765
Gene lists read by software from the paper's tables and supplementary files (Rummagene). Names were converted to human gene symbols, whatever the organism studied; row order is not kept.

Column: foods-12-02118.nxml--Data_Set
Caption: and D1–8 to observe the predictive performance of the model. The research results showed (**Table 6**)  Index evaluation details of the optimal risk prediction modelTest setC2C3C4C5C6C7C8D1D2D3D4D5D6D7D8
Genes (11): ACKR2 C5 DIO3 UBA7 C4A C6 C3 MAB21L3 C7 DIO2 C2
